Paper: PMC2515153
Source: Rummagene, which extracts columns of genes from supplementary tables. Genes are given as human symbols even where the study used another organism, and not in the table's order.

Column: 1471-2164-9-337.nxml--Symbol
Caption: There were 12 WT1/SP1, seven SP1/EGR1, three WT1/EGR1, and three WT1/SP1/EGR1 overlapping sites (Table **6**)  Conservation of overlapping TFBS between human and other mammalsaECADEGR1GATA2IGFBP2KLK3NDRG1NPYSOX4SOX9TFAP2CWT1
Genes (6): WT1 SP2 EGR1 GATA1 SP1 GTF3A

Column: 1471-2164-9-337.nxml--Gene_symbol; 1471-2164-9-337.nxml--Ensembl_gene_ID; 1471-2164-9-337.nxml--Gene
Genes (11): KLK3 IGFBP2 SOX4 WT1 TFAP2C NDRG1 NPY SOX9 CDH1 EGR1 GATA2
